Source: Rummagene, which extracts columns of genes from supplementary tables. Genes are given as human symbols even where the study used another organism, and not in the table's order.

Genes (11): AQP1, AQP7, AQP10, AQP5, AQP2, AQP8, AQP3, AQP11, AQP6, AQP4, AQP9
Column: cancers-12-01911.nxml--AQP_Class
Caption: and has been the major focus of papers published in the ovarian cancer field (**Table 6**)  Publications on AQPs in ovarian cancer, classified by research approachExpressionAQP1AQP2AQP3AQP4AQP5AQP6AQP7AQP8AQP9AQP10AQP11

Paper: PMC7409285
